Paper: PMC13001983 (part 1 of 2)
Source: Rummagene, which extracts columns of genes from supplementary tables. Genes are given as human symbols even where the study used another organism, and not in the table's order.

Column: pgen.1012030.s021.xlsx-S5-Unnamed_4
Genes (1117): NASP, ZBTB20, C19orf38, PHF2, ALAS1, CLPB, TRIM17, SCARA3, LETM1, EMC4, STAB1, PPP2R5B, SNX21, TBX2, MSRB3, BAZ2A, C14orf39, MAPK8IP3, CCNL1, MRPL49, KAT5, SERPINH1, NPFF, ATP13A2, MYL6, RRP9, ZSCAN12, MPHOSPH10, SENP2, EXTL3, CCDC88A, RBMXL1, MAP2K5, C3orf18, H4C12, PAPPA2, BCL6, H3C1, FHL3, CHRNG, UBE2D2, GDF5, GNAT1, MYO6, TOE1, PKN2, CSHL1, H2AC6, CHRND, CPNE1, CKB, ZNF652, E2F7, OAS1, LAP3, PTPMT1, NACA, TMED1, STK16, REST, HAPLN3, RNASEK, LZTS2, TNNC2, H3C8, SLC39A5, ENTPD4, ATAD5, L3MBTL3, SMPD2, CNPY2, SH2D3C, ST3GAL1, ATP5MC2, CNTF, H4C5, CLHC1, BCKDHA, OR2B2, AK5, KCTD9, COLGALT2, TUBD1, NCOA1, H4C8, STIMATE-MUSTN1, TH, ANKRD29, NEK4, CCDC12, ZNF142, PPM1G, TRAFD1, PRR13, WDR1, PTGES3, USP33, CPD, SOCS2, SF3A3, DNM2, HMGA1, ZNF165, CHD3, TIRAP, CRAMP1, UGT1A8, IMP3, NPFFR1, MMACHC, ESR1, SLC17A3, RGP1, INSR, ATP2A2, SEMA4C, ZCCHC24, CCAR1, SPATA31H1, PDE3B, TBC1D14, NPR2, WDR27, DYSF, ACOT8, SARNP, SMLR1, KLF11, FAHD2B, INPP5D, PHF10, KIF9, LIMD2, RPL41, GRK5, RBM15B, SFRP4, NHEJ1, FOXE3, OR13J1, GPX8, PCBP2, NPC2, HYAL1, RCOR2, EHD1, TCP11, SMOC2, H2AC20, SPRYD3, PDCD11, OR5V1, ACTL10, TKT, H1-3, ASTN1, OR10P1, IHH, NPAS4, CARNS1, NEIL1, NFAT5, HEXA, BBS9, PDZD7, POLR2B, H1-5, MAPKAPK3, COL8A1, RC3H2, IQCF6, RTN4, INPP5B, PODN, OR2J1, ALOX12, PDE4D, FAM221B, NT5DC2, IGF2BP2, SPATA12, TNS2, POLN, ZNRD2, FADS1, CFAP36, SCUBE3, NUP37, NBEAL2, PHF21A, C18orf32, OBSCN, CALCOCO2, CSH1, SLC22A7, DNMT3A, YIPF2, HNRNPH3, RPS6KB1, LSMEM2, MANF, CDK6, GHSR, PPIF, ADAP2, GRM2, ISCA2, AKR1A1, FAM133B, RPS27A, DMRTA2, CSH2, TMEM68, AGAP2, UROD, LOXL2, CCS, TC2N, CRADD, SNTA1, ATP5MC1, TEX264, KRI1, PCGF2, OTUB1, ZSCAN16, H1-2, H3C2, FANCC, PIK3R1, NUTM1, TMEM69, PRIM1, BTN3A3, PTRHD1, DEF6, C15orf61, APOLD1, PPTC7, H4C4, UGT1A7, CENPO, NAALADL1, ZNF391, TRIM38, DYM, MAP3K3, METAP1, DACT2, AMZ1, DPF2, ANAPC16, SEMA7A, RPS10-NUDT3, KCNJ2, ARHGAP26, RPL23, AVL9, PTPN9, TMEM8B, KBTBD4, PPP1CC, RAD54L2, UGT1A9, USP4, FBP1, TET1, PYGM, DNAJC18, AP4E1, TMEM116, TRPC4AP, VPS9D1, RPIA, H2AC14, MTREX, TTLL4, STOX1, CELF6, TRIM49B, UGT1A3, VPS8, MAS1L, ZNF512, ASCC1, PCNX3, CCDC17, FTSJ3, RPL17-C18orf32, CDC50A, H2AC16, SNAP47, PLPP1, ARID3B, TLDC2, ACAN, ITIH3, MNAT1, SPMAP1, NELFA, PTPN14, TLR9, EPB41L1, CDK9, RESP18, HMGA2, SCYL1, CYB561D2, VMP1, RPL17, ZNF483, OTUD4, CS, SLC23A3, MTF1, INTS2, SYNE1, FUBP3, EPB41L2, BRIP1, SEMA4G, HMGN2, C2CD4A, ACAD10, GLYCTK, TRIM49, SMARCC1, H3C4, RREB1, HHIP, TMEM270, ZZZ3, ASPRV1, B3GNT8, AMHR2, STAT2, IGF1, SLC35D4, TMEM88, DNAH2, SLC25A16, CRIM1, PA2G4, GABBR1, DHDDS, PCSK1, POLR2A, SPMIP9, TSFM, FAM178B, HYAL3, CELF1, RPUSD4, IQCF3, MROH2A, UBE2Z, GALNS, DLGAP4, ABITRAM, GNA12, ATXN3, DPEP1, ATG2A, TARBP2, CDC20B, IL23A, ISM1, RPH3A, SPCS1, APOF, NUDT3, IGF2, SCAND1, SLIT3, CLK3, WWTR1, PPARD, SMARCD2, FNDC3B, ANAPC10, ATXN2, SMIM29, THBS2, NABP2, SV2A, RBBP8, CDK2, STAT1, CACNA2D2, PLAG1, TIGD1, CREB3, ZFYVE28, BSN, LHX3, H2BC21, CALHM2, MFAP2, MRPL43, FGF11, WNT3A, MAP3K13, MIER3, GPR21, CATSPERB, TRAPPC2L, MAP3K12, H4C1, BLMH, PPM1M, PTGR1, ERGIC3, B9D2, TIMM29, H1-1, TESK2, CROCC, CNPPD1, SRPK1, CYP27B1, ROMO1, ZNF462, NCAPG, ASCL2, FAHD1, CD2AP, LCOR, CYP1A1, PHF7, DAZAP2, SCAMP1, CPSF2, TRIP11, EIF4E2, BRAP, OR4B1, VPS13C, TLN1, ANKS1A, CSPG5, PMCH, MICAL1, RELA, OAS2, MMP24, FADS3, RBL1, ZFP91, ELP1, DYNLT2, SPART, PADI2, INS-IGF2, NOP10, GH1, ETV6, H3C6, CD163L1, GZMA, HEMK1, HYAL2, SAMD3, DCAF16, GH2, MACROD1, SH2B3, CSGALNACT1, OR5B2, CABP2, LIN28A, CDKN1B, NQO1, TAF5, HMCES, GSS, MAN2C1, RFT1, CPLANE1, RPL29, PARP3, CPEB2, PRRT3, ERICH4, GNAS, OR5B17, KYAT3, GRM4, ELP6, ZRANB1, MAP4, FBN1, CFAP65, ZNF322, C2orf42, H4C13, CDKN2D, STING1, SPEM2, ZMIZ1, H2BC3, RSRC1, COPB1, ACTR1B, ESYT2, ISY1, IFT140, H2BC5, DNM3, FOLH1, UGT1A1, PACS1, SCGN, LMAN2L, TTLL6, BTN2A1, PBRM1, EME2, DNMT1, PAPPA, TAF11, POU6F1, LHPP, FBLN5, PHGR1, FHOD3, SFMBT1, GSDMC, PARP6, BAG5, FRMD8, ITIH4, TTC39A, SEMA3F, TMEM245, ZBTB6, ANKRD23, IGFBP4, CARM1, RPL6, SPATA33, MIGA1, SLF2, SDR16C5, NAALAD2, C20orf173, E2F1, MCIDAS, BOLA1, RYBP, BAP1, DLK1, SIPA1, SLC2A9, ALDH3B1, MECOM, ARMC9, SENP6, TLCD5, C1orf122, PCGF6, EPB41L4B, PIK3R3, PTPRN, DOCK5, CLTC, OR12D3, CUL1, QPCT, GNL3, PAH, CTDSP1, DCAF1, EZH2, TCIRG1, TRIM11, SCAP, PRKCD, NME3, TGFB2, TENT2, CDK5RAP1, ADGRF4, CCDC121, SLC1A7, LRRC37A, ILF3, CFAP184, QTRT1, BCS1L, MUTYH, SNX15, CISH, RPN2, TTC16, CRLF3, MED13, ADAMTS6, CBFA2T2, PHF20, BOC, FAM184B, EDC3, ANKRD13A, WNT9A, ANKRD39, NDUFB1, PTPN23, VEPH1, ERMARD, ZNF518B, NSD2, ADCY3, MAP3K1, ZBTB4, HSD17B6, UQCC1, GMDS, RAB43, PRKG2, NDUFV1, TMEM91, SF3B2, H3C11, C3orf70, FANCE, LHFPL5, CYB5D1, KLHL18, COMMD4, MFGE8, TOR2A, NGEF, ATG9A, SLC71A2, ANKRD36, SNX17, H4C3, FOXD2, EIF2AK3, MYBPC3, WASHC3, FGF18, ERCC6L2, CCDC87, FEZ2, IMPG1, SLC44A2, GGT7, PUM1, QSOX2, MIP, ZSCAN2, SNX33, ABT1, C12orf76, OAS3, OR2J2, PPM1B, NCOA6, HINT2, LRRC37A2, C6orf120, SPATA2L, EIF3G, NAA38, INS, TET2, SHOX2, PPIL6, GCKR, WNT3, INA, MTMR11, MUSTN1, CUX2, SPSB3, HECTD3, AXIN2, IL17RC, PRRX1, FADS2, RBM5, CMYA5, CNBD2, NUBP2, OR5B12, IGF1R, FOXRED1, WFDC3, CYS1, NECAB3, OR10Q1, SPICE1, H1-10, AOPEP, RBM6, CATSPER1, AGBL2, SLC12A6, NOB1, LHFPL2, TUBA4A, ALDH3B2, TUSC2, COQ10A, MTCH2, PPA1, ANKZF1, CFAP299, CABLES1, WWC2, VIL1, RIOK3, LAMC1, MYO9A, CHORDC1, TRIM27, FBP2, FAM180B, ADGRG6, H2AC8, SUOX, ANKUB1, CRACDL, ESYT1, DIS3L2, SRPRA, RNF11, USP37, TMEM115, KCNJ16, PPP4R3B, MYH7B, ACY1, ST3GAL4, COMMD2, DCPS, BNC2, PLCD4, SCP2, EXOSC5, LTBP3, MSMP, EIF4E, ZC3H10, LOXL1, MANEAL, FAM53B, GHR, PMEL, POU2F3, RNASEH2C, PDXDC1, CCDC163, RRP15, NPRL2, MYL6B, GLS, PAN2, FAF1, HPDL, SCN4A, PAIP2B, ADAMTS17, H3C13, ZNF513, TBX10, IFRD2, SLC25A45, WWP2, IQCH, SPPL2A, METTL1, TSPAN31, CCDC91, UBD, TMED7, PNPT1, GLYAT, ZSWIM5, NSF, CD63, H4C6, CCNO, SLC17A4, OR1S1, GTF2B, CNNM4, TWF2, LCORL, TULP1, SLC17A2, BTN3A2, PBLD, PSMA1, FOXA2, SIRAL1, ZNF678, POC1A, ABCB6, JMJD4, PSMC3, DUSP7, RMC1, EEF1AKMT3, EPS15, GLB1L, MAP3K11, PTPN11, ARL17B, EHHADH, FBXW11, ALDH2, H2BC9, EPDR1, ANKRD52, PTK7, C20orf144, BCAS3, MRPS34, TIMELESS, ACY3, CCDC169-SOHLH2, CXXC5, ABHD14A-ACY1, SF1, RNF25, RRN3, TRIM77, H2AC21, LIN28B, DNA2, H2BC15, PSMC5, RAB5B, H3C3, ZBTB38, BARX1, SPAG8, NAB1, SF3B4, NOA1, RPS26, NDUFS8, ZNF76, EFHD1, HECTD4, RNF41, EFEMP1, H4C2, NAA25, CWC25, ISY1-RAB43, ITIH1, OR14J1, SLC35G6, ERP29, H2BC14, CCDC3, C1QTNF4, IGFALS, EIF2B4, PTPRJ, PRSS38, UBE2C, LPXN, STRBP, SOHLH2, RNFT1, CFL1, SNX32, PRDX1, GLDN, CD164, H1-4, SAMHD1, IKZF4, DNTTIP1, PKM, ATP5F1B, PDE3A, CEP250, RRAS2, CHCHD7, CTDSP2, ERBB3, OR5B3, UGT1A6, OTUD7B, H2BC18, ZNF438, EFR3B, SPTBN2, H4C11, MTIF2, C1orf185, SENP8, SAC3D1, LPAR1, SMARCC2, BTN1A1, CDC42BPG, GLT8D1, BMP6, MROH8, COX8A, SMOX, FRRS1L, CRIP3, SNF8, PTPDC1, NCAPG2, CTBP2, DHX40, FGFR3, RASSF1, NICOL1, H3C7, H3-4, H2AC4, TEAD3, NDUFS3, ADAMTS3, CCDC169, GAL3ST3, CDK14, FEN1, GNRH1, USP14, SPI1, GP9, DRAM1, TIPE3, RASGRP2, RAPSN, STRADA, UGT1A10, MARK2, COX5B, PTH1R, MYL2, ADAMTSL3, CDK4, RPEL1, SMARCA4, UGT1A5, EIF4B, ECPAS, SELENOP, SIX1, UQCC5, ATF7, CCDC9B, DDX42, TGFB1, WDR82, CHRNB1, MAPKAPK5, RASA2, KLHL27, OR11A1, YRDC, STK36, ZMYND10, NPPC, SNORC, SLC39A13, GIGYF2, MYRF, COLEC12, CNBP, ARHGEF12, STIMATE, NPR3, TRIM49C, PENK, CYP19A1, KDM6B, TSEN15, PSMB3, GPBP1L1, ANTXR1, SMIM23, NISCH, CYP27A1, CFAP44, AVIL, PTHLH, NFS1, RYK, PTRH2, CHMP1A, COPG1, HVCN1, SDHB, NUP155, SLIT1, CTNNAL1, AP1M2, CDK10, NPC1, PLCB2, GBA2, SMAGP, EMC3, SYN3, SETD9, CD79B, IL17RD, NTAN1, COL11A1, ZBTB24, DMAC2, SIX6, CCDC63, GLI2, MARK3, SACK1C, SPAG4, H2AC7, TBC1D10C, SDC3, SIX4, DHX29, SIL1, TADA2B, NUP160, OR10W1, TMEM258, DNAJC27, OR5B21, TEFM, SIN3A, SLC38A9, DNAH1, SNUPN, CDCA2, BLTP3A, FILIP1, HFE, FNBP4, MCEE, ZNF311, GHRH, EDEM2, EIF6, TRPV4, HMGN4, UBL7, GPC5, TMEM102, CLDN22, TASP1, NIPBL, ATP5MK, GDF11, NOX4, CNOT9, PARPBP, OR10C1, CLNK, ARL17A, CCDC47, CRELD1, UGT1A4, LTBP2, PTCH1, IGFBP7, RETREG2, ZFAT, CCDC152, THOC1, BCKDHB, SPRY2, SMAD3, GIP, H1-6, TTBK1, RUFY2, GRAMD2A, CLDN24, ZFAND2B, RBM39, SYVN1, RAB3IL1, CNNM3, RABGAP1, MYL3, CST6, H4C7, EML6, MAST2, TRMT61A, MATR3, ARHGEF3, SLC17A1, LTBP1, ZSWIM3, MAP4K2, HAGH, DOCK3, TMEM204, ZNF638, DNAJB2, FIBIN, LYN, FANK1, CDKN2C, ZBTB26, PPP1CA, SETD2, RBM12, PCBP1, RTP2, PIP4K2B, ADAM12, MGAT1

Column: pgen.1012030.s034.xlsx-S18-Unnamed_4
Genes (1864): NMU, SMARCC1, PCMTD1, DRC10, SLC16A11, IGFBP4, STAT2, LMAN2L, ADGRF4, SNAI1, H2AC6, TEFM, SPTY2D1, ZSWIM1, NFAT5, MIGA1, SCARA3, IL23A, C6orf47, SLIT3, ALOX12, SLC1A7, CNPY3, CNNM3, ZNF143, UGCG, ERICH4, PARP6, CAMP, TTC16, TEAD1, RAB43, RNASEK, KCNJ16, ATXN1L, FHL3, PTRH1, TMEM91, GCKR, ARID5B, CD164, GSDMC, OR5L2, LOX, GIGYF2, PPIF, H3-4, UROD, PHB1, KIF7, GLIS1, BTN2A1, TET2, H3C6, ITGB7, PM20D2, SLC38A4, CDC50A, NPEPPS, TMED1, STXBP1, TBC1D10C, PTPN9, TTLL6, MUSTN1, CYP2U1, ACRV1, GJC2, LCOR, SPEM2, FAM111B, CEBPZ, C1orf185, RCOR2, NEURL2, TH, PAN2, CARM1, EML6, PCGF6, CFAP157, PSMA1, IL17RD, H2BC14, FKBP15, SANBR, CSNK2B, METAP1, NHEJ1, SGMS2, PTH1R, UGT1A1, SLC35D1, PCDHB8, E2F1, BRAP, MCC, CHMP1A, SPATA31H1, ADGRD1, TAL1, TMED10, GNL3, ZFP91, SLC2A9, QPCT, PGBD1, SPART, ZNF219, MOV10, FKBP9, SMG7, SACK1C, POLN, EIF6, DNM3, CRACDL, MRPL49, EIF4E, NAGK, CNTF, SSBP4, UBE2R2, SLC71A2, SMC1B, NOSTRIN, KCTD9, CYP1A1, OR9Q1, FADS2, CPPED1, ZNF322, MANF, TRIM11, PDS5B, ERVW-1, TDRD5, TRAFD1, SAMD8, DNAAF10, OR2S2, LHX3, CTRL, H3C8, SCAP, UBAP2, LHFPL5, RRAS2, MGAT1, COL15A1, PRMT7, SPATA33, MECOM, SLC39A13, NIPSNAP2, WDR1, GNGT2, MYL6, CHFR, PDE10A, PCDHB7, CCDC9B, TKT, TTC7A, CTDSP1, MRPS25, ZZZ3, IGF2BP1, REEP5, KLF11, AK9, SLC39A5, ARL17B, CTPS1, CMPK1, PHF10, RASA2, ASCC1, KRI1, CYP27B1, LCORL, ELL, LHFPL2, OR8K5, ERP29, ADAP2, GCH1, PCSK1, PITX1, FGF18, RBM4, FBN1, SOAT1, BCS1L, PDE3B, CTDSPL, ABL2, RPS27A, MAP3K13, HRCT1, FANK1, LSMEM2, MYBPC3, ZRANB3, ANKRD29, MROH8, PPARD, N4BP2L1, IFIH1, TRIM17, PNRC1, NOL8, NFATC3, GUK1, ATG9A, SMAGP, GRAMD2A, PPM1M, SF3B2, PADI2, NPFF, WDR27, RNF41, E2F7, BRIP1, PRKG1, FNDC3B, SLC1A3, PCSK5, DOC2A, PLTP, CISD1, DHDDS, NOP10, GPANK1, SLC41A2, COLEC12, SPCS2, IL34, FOXE3, TNPO1, TET1, ZNF165, IGFBP6, LETM1, SENP1, C15orf61, RPL17, SNUPN, NACA, SIX1, G6PC2, SYVN1, DYSF, AFG2A, NBEAL2, KBTBD2, MOS, GLDN, ATP5MC1, SCAND1, DTX4, DGKE, DUSP7, CMIP, PKN2, LY6G6D, OR5T2, CENPS-CORT, SPAG4, SRGAP3, PCGF5, SNORC, NOA1, CD163, VPS45, EIF2B2, MCIDAS, H2BC9, UBTD1, COX15, PRRG2, CSGALNACT1, STAB1, ANAPC10, FMO5, INPP5D, TRPC3, MAS1L, TPCN2, OAS2, STAU1, PPA2, CCDC87, PARP12, TEX264, HLA-B, SLC6A4, TGFB1, SLC44A2, SLC30A6, HMGA2, EXOC6B, PKM, EIF1AD, AVL9, AK5, SPR, WWTR1, CRIM1, CFL1, FEZ2, SOCS2, GHSR, SOAT2, STK16, PHF7, SENP8, ASPRV1, VGLL3, NT5DC2, MIER1, SRFBP1, C1QTNF4, PUS3, MROH2A, SEMA4G, HINT2, GGT7, GDF11, NPFFR1, AUP1, PATE2, C2CD4A, NUDT6, EPB41L2, LEF1, PLCB1, CDK5RAP1, ACTL7B, SLC35D4, PHF20, PLAGL2, GNAS, CNPPD1, COL8A1, ANAPC16, INO80E, CABP2, ABCE1, CYP17A1, INPP5B, CNNM2, SPAG8, EPHB1, SLC38A6, ATP5MC2, RFX4, TMEM116, ANKRD23, ITGB3, TNRC6A, ZNF142, CLDN24, USP34, ERBB3, EPDR1, KDM6B, PCBP2, NOX4, PDXDC1, ANAPC13, H3C7, TMIGD1, HEXA, ST3GAL2, RRN3, KTN1, STIL, HMCES, DNMT1, SLC17A3, CCNA2, GLDC, BAZ2A, CPSF2, FASN, NIPBL, GALNS, BAP1, C1orf122, EIF3H, GRM4, SMAD3, IL11, PKD1L3, RAB11A, OR12D3, KIAA1958, PTPRJ, UQCC1, POFUT1, CLK3, ZNRD2, DAZAP2, TC2N, RPL17-C18orf32, LOXL2, MCEE, PMEL, CFAP73, CENPO, GPX8, DUS2, MAP2K5, ZBTB26, NAA25, PTPDC1, SLC12A6, CCDC17, MYO9A, USP4, NSD2, H2BC21, CHD1L, CLPTM1, OTUB1, DRAM1, OR4C15, FAM221B, RPH3A, RCBTB2, ITM2B, LIME1, TUBA4A, TAF11, NUP155, KLHDC3, NSRP1, FBP2, CCDC169, FOLR3, CCAR1, CENPP, EEF1AKMT3, H2BC18, NPC1, NUTM1, AQP11, DOCK3, WASHC3, SFRP4, SEMA3F, CDK6, DDX42, PACS1, EDEM2, FAHD2B, SLC16A13, OR2W1, ZSWIM5, TARBP2, SERPINH1, CYP19A1, IARS1, ZBTB20, GNRH1, TTLL4, PRKDC, CYP27A1, STRADA, SH2B3, ENTPD7, H1-5, ZNF462, TENT2, OR10C1, MRPL55, BSN, PRRT3, NSD1, SF3A2, ZFAT, TMEM258, ZNF740, ZFYVE28, SART1, LTBP3, EFHD1, WNT3A, COX8A, C2orf81, CTNNAL1, USP37, VILL, AARS1, ANKRD52, MAP3K12, MRPL43, AMOTL2, ARID2, ADCY3, BEND5, RNF130, NTAN1, TOR2A, NCAPG2, RSRC1, ZNF483, PTCH1, POLR2B, NRN1L, RASGEF1C, BCAS3, LOXL4, GUCY2D, EDC3, ZBTB24, ACBD4, JAZF1, TMEM165, CDK2, RYK, BFAR, BORCS5, SLC25A45, CPN1, EPHA10, KAT6B, NQO1, IL31RA, LRRC37A, LRRC37A2, IQCF6, SLC4A5, CKB, STARD13, SUOX, VMP1, BOLA1, RFT1, GLT8D1, SCP2, NDUFAF7, MYO6, TOM1, ABI3, PRKAB2, RPUSD4, CDR2, CLOCK, IFT140, NUP160, PCBP1, FADS1, H2AC14, DACT2, PMCH, ZC2HC1C, HTRA2, PDE3A, SPSB3, EZH2, TUBD1, ATAD5, KY, EIF3G, EXTL3, ISM1, OR10P1, MAP3K3, ESYT1, MTOR, CNTROB, SNTA1, HYAL3, GLI2, TTC39A, CNNM4, ANKUB1, FREM3, TMEM8B, ARHGAP26, OAS1, TESK2, NDUFB1, TMEM219, ATP5F1B, DYNLT2, AKR1C1, OR10Q1, TCP11, RNF185, OR11A1, ABHD16A, OR2J2, KMT2B, KDM2A, LEMD3, DOCK5, MUTYH, ZGPAT, IST1, ANKRD13A, ITIH1, FAP, CAST, SIRAL2, PRDX1, PTP4A2, DDX28, CELF1, SPC25, MYL2, SHOX2, CHURC1-FNTB, FOXA2, OSTN, PIK3R3, FAM133B, SRPRA, SCAMP1, BAG5, SPATA12, SBNO2, SMARCD2, RBMXL1, DLK1, ITIH4, RB1, DPF2, PDE4D, SIRAL1, SLC22A7, BTN1A1, DCBLD1, ANKFN1, SLC22A3, SPICE1, H2AC8, BANF1, NFATC2, SIDT1, SYN3, EPB41L1, CCDC142, CEP120, ABCC10, TNNC2, TGFB2, ACTR1B, ANKLE2, PPP1CA, NEIL1, ADGRG6, ESRP2, OR4B1, FGD5, MARK2, PTHLH, COL11A1, LSM5, CSH1, ADAM12, CTSW, HYAL1, ZNF778, CUTC, ATG2A, SENP2, DLGAP4, BCL6, CLHC1, DNTTIP1, MOGS, UEVLD, QTRT1, NOB1, PLA2G3, ATP6V0E1, GH2, TIRAP, SPMIP9, LTBP1, TRMT61A, APOLD1, B4GALNT3, DHX29, XRRA1, TBKBP1, MAPKAPK5, DPEP1, AXDND1, CRLF3, RBM39, CST6, CDK9, CABLES1, ST7L, BIN2, RPL29, GLS, MRPL53, NUPR2, PPIL6, C6orf120, AGBL4, AGBL2, NUS1, RASAL1, HEMK1, IPO7, CTDSP2, TTC31, OR10AD1, H4C5, MRC2, PATE3, APOM, LIN28B, SERHL2, TMEM270, DNMT3A, RPS10, CD2AP, SPI1, COMMD7, RBM6, ZNF76, MICAL1, TRIM49C, MYH7B, PNPT1, AS3MT, ZNF713, GNMT, TRIM48, VPS13C, USP33, KDM4C, AAMDC, SLC7A6OS, RABGAP1, ZRANB1, OR5B2, ZMYND10, KIF1B, KCNH6, MNAT1, DLC1, FOXD2, CENPS, TUBAL3, INS, SLF2, UBE2S, H4C12, OMD, AP1G1, CALHM1, UGT1A8, SRSF12, PDGFC, IGF2BP2, H1-6, PLPP1, TPCN1, NDUFV1, OBSCN, GHRH, TBX2, BNIP1, CHRDL2, PAPPA2, NAALAD2, IGFBP3, VIL1, PCDHB10, HMGN4, CSK, RNASEH2C, ASTN1, CYS1, OTUD4, COQ10A, HNRNPH3, NPAS4, PLEKHO1, ZNF652, ABITRAM, H3C3, TCIRG1, KAT5, RASGRP2, RMC1, SPATA25, GADD45G, ZBTB46, LTBP2, ARFGEF2, OR1S2, SRF, PRSS38, UBE2C, ELP6, LIN28A, ATXN7, CYB5R3, PHC1, BCKDHA, ATP13A2, PHF21A, CMYA5, ANKRD36, RAB5B, H2AC20, EFCAB13, ILRUN, PLCD4, PEX1, DEF6, FAM180B, IPMK, SLC16A3, MUS81, B3GNT8, ZBTB12, FHOD3, FGFR3, CFAP299, CARNS1, H2AC16, PHGR1, ACOT8, PCGF1, DUSP29, MMP24, H4C1, FBXW11, STPG4, CSE1L, ZSCAN12, GAL3ST3, ZSCAN31, EPS15, SCMH1, AP3D1, ALDH2, SF3B4, NPR2, WDR70, TMT1B, CWC25, WFDC3, TSFM, CSPG5, NME3, PRRX1, RIC8B, WWC2, CYP4A22, FBXW2, DPY30, NME6, TRIM49B, NDUFS3, SLC25A37, UGT1A7, HDLBP, FANCC, SMARCC2, OTUD7B, CFAP44, BAG6, PHF2, MSRB3, FAM117B, SIX6, NFATC1, NSF, L3MBTL3, LYN, ALDH1L2, CCDC152, CBFA2T2, RTEL1, ZSCAN2, CALHM3, COMMD4, HYAL2, CEP250, SCYL1, RAPSN, SNX32, ITGA7, SPPL2A, TMEM115, PSPH, PPP2R5E, PARPBP, CCNO, LAMA3, H1-10, TICRR, BORCS7, CISH, VPS8, ACTL10, HDAC9, RNF11, JMJD4, DCP2, GALR1, ZNF512, RAD51B, RELA, ARL14EP, ZNFX1, RPS10-NUDT3, IFRD2, FAM178B, CDC42BPG, H3C4, HSDL2, PTPN14, THOC1, NPR3, MAP2K6, CHGA, DCAF1, MYRF, C3orf18, FNTB, ATXN3, WWP2, SNAP47, SV2A, NCOA6, H2AC4, USP50, RTN4, TRPT1, FYN, DNMBP, SMOC2, CALHM2, PLCG1, SF3B3, TMEM204, NISCH, CCDC3, DHX40, CPNE1, FBP1, GABBR1, UBE2D1, FAM184B, SFXN5, CRAMP1, ABHD14A-ACY1, DAAM2, AGAP2, TMEM69, RIOK3, SMIM22, OR5B12, IL16, ROMO1, SLBP, SLFNL1, ERGIC2, COX5B, SCUBE3, MAX, SF3A3, INS-IGF2, DAGLA, CUL9, CHST11, COG6, OR5B3, ALPP, ZBTB38, PRIM1, PRKCD, UBL7, CD163L1, HADH, NFS1, HECTD3, MAP4K2, SYNE1, PGD, ATRIP, H3C11, EEF1AKMT2, ATXN2, ABRAXAS2, SCN4A, TMEM245, GPR21, ZSCAN23, NLRC4, CUX2, INSR, UGT1A6, H3C2, SLC31A2, PLEKHJ1, ZNF341, TASP1, MEA1, SAE1, SLC2A13, IGFALS, ARSG, BNC2, TLK2, TOP1MT, GZMA, PAPPA, POGZ, LAMC1, OR2J3, SPIDR, PAH, GOPC, DISP1, COA8, TLCD5, SFMBT1, CSH2, PPP2R5B, SNX15, TRIM38, DLEU7, GLI4, CDCA2, STING1, PPM1J, CCDC47, AVIL, IGF1R, SH3PXD2A, TUSC2, GRK2, HSD17B6, EHD1, IBA57, KCTD13, TECPR2, RGP1, LBX2, PEX6, MTMR11, TRIM49, DEMA1, CEP152, DPEP3, THBS2, TRIM27, USP14, NICOL1, CDC20B, KLHL18, SAMD4A, SMIM43, CCDC57, ANKZF1, ZNF513, SLC17A2, GLB1L, DNAJC27, UBE2Z, PFKM, ZNF438, CUL7, SMPD3, RPEL1, IER3IP1, ZC3H11B, SMARCA4, ADAMTS6, GBA2, MPHOSPH10, CYB5D1, TBXAS1, ZNF366, H4C6, FBLN5, RBM12, SLC25A28, WSB1, SAC3D1, TBC1D14, WBP1, HPDL, GABRR1, TMEM102, CDK10, CEBPZOS, CHD3, NUCLEOLIN, H2BC3, FILIP1, EEF2K, GSS, IQCH, MARK3, PARP3, ZCCHC24, KLRG1, OR1S1, MANEAL, AKR1A1, CPLANE1, BLMH, PTRH2, PCBD2, ZC3H10, COPB1, TAOK2, RPL41, PIK3R1, RESP18, RITA1, ST3GAL1, SLC22A2, CCND2, ZNF678, INA, MMACHC, REST, GOLGA3, BOC, SULT6B1, ROGDI, ANTXR1, CFAP184, KIZ, SF1, FTSJ3, PA2G4, CSNK1D, ARFRP1, C3orf70, SOHLH2, STK36, HFE, PPTC7, ZNF821, ALPG, TRIM77, ESCO2, ELF1, CELF6, RPS26, ATF7, RSF1, EMC3, NEK9, FRRS1L, DNM2, ACAD10, NUDT3, PPA1, MED13L, PSMC3, POU6F1, INTS4, SRPK1, ERMARD, EIF2AK3, ARMS2, UGT1A9, COLGALT2, DDX19B, UBE2D2, OR2B3, BCKDHB, FCSK, ESR1, OR13J1, PTRHD1, ZBTB4, EPB41L4B, SH2D3C, TEKT5, H1-4, PRR13, SENP6, IFT172, CYP26B1, NPAS3, ZNF311, OR2J1, H4C11, ATP2A2, RPS6KB1, CLPB, GRB10, OR5W2, COMMD2, ILF3, METTL2A, PRKD3, UCN3, MAP4, CREB3, RBL1, CLNS1A, APOF, PTX3, HAPLN3, EHHADH, SPTBN2, PCDHB11, GLYAT, TENT5A, NET1, LIMD2, ELP1, PHKG1, TLX2, SH2D4A, EFR3B, PIEZO1, PLCD1, HNF4G, SPAG17, NPM1, SMARCA5, BICRA, MPHOSPH6, PTPN11, ZNF354C, SLC17A1, ZKSCAN3, PCDHB5, ZSCAN9, GDF5, CROCC, GARIN5B, ISCA2, H2BC15, SGMS1, PTPN23, GRM2, TBX10, NUP37, CRISPLD1, MRPL2, MFAP2, H4C8, MTIF2, MPPED2, INTS2, BTN3A2, ECPAS, OVOL1, WNT9A, TMEM238, NPHS2, FAR2, SLCO1C1, GLYCTK, BLTP3A, C19orf38, AP1M2, MYL6B, MKX, OR14J1, B9D2, MAN2C1, ZNF169, CDK5RAP2, H2BC5, PLXNB1, TLN1, TULP1, HMGA1, RNGTT, KLC4, RBSN, OR5L1, ARID3B, FOLH1, ACTL7A, LRMDA, LAP3, GHR, CCDC163, NASP, LARP4B, ZKSCAN4, PPP4R3B, PXMP4, ITIH3, RNF25, CCDC91, RNFT1, SLC8B1, SIPA1, PTPRN, PCDHB6, CSAD, BTN3A3, CREBRF, NAALADL1, DNAJB2, KIF9, USP8, DDIT4, SLC23A3, RAB3IL1, SDC3, PODN, TIPE3, PPM1G, PCGF2, DGKA, UBD, FRMD8, C18orf32, FRMD4B, FAM111A, EFCAB3, KCNQ1, RPIA, TESMIN, PTK7, TSG101, COL19A1, CCDC169-SOHLH2, SNX21, RRP9, PCDHB13, WNT2B, CCNL1, PIK3IP1, OR8J3, RC3H2, PCDHB14, TADA2B, PHOX2A, LHPP, RHOC, NPC2, S100A7A, INO80B, MTREX, COPG1, WBP1L, MTCH2, CLNK, DPEP2, EIF4E2, UGT1A4, OR5B21, CS, APC, SEMA6D, MSMP, NUBP2, SPRY4, FANCE, SPMAP1, ACY1, PSKH1, KLHL27, CDC25A, IGF2, EMC4, TMEM88, YRDC, LIMK2, PDCD11, SMLR1, MRPS34, NDUFS8, FTMT, PIK3C2A, C14orf39, ALDH3B1, OR5D16, HYLS1, ZNF391, ETV6, TYR, CLDN22, TRPM7, PBK, STIMATE-MUSTN1, MASTL, IGFBP7, SLC5A11, SLC17A4, ZBTB6, CHRNB1, CRELD1, RUNX2, TIMM29, ISY1-RAB43, PLAG1, SNX17, IHH, RPN2, LPAR1, EIF2B4, ARL17A, IGF1, HMGXB4, TMEM68, ZSWIM3, RASSF1, PCDHB12, CFAP36, SDR16C5, ERGIC3, DDX54, CATSPER3, FOXRED1, NPPC, SMIM23, DIS3L2, N4BP2L2, SRD5A3, COG4, NUCB2, ARF1, MEMO1, A2ML1, CALCOCO1, SEMA4C, BCL6B, SPATA2L, GLYATL1, MATR3, LZTS2, MFGE8, LASP1, RAD54L2, ANKRD13D, SLC12A4, SNX33, PGS1, TM9SF4, ASPHD1, TLE3, WDR82, ACAN, RREB1, INPP5J, KYAT3, FNBP4, SIX4, ATP5MK, EFEMP2, EIF4B, CCDC121, FAHD1, LDHAL6A, DNAI4, ODAD2, C1orf35, DNA2, SRP19, CHRNG, NPRL2, MYL3, PBRM1, RUFY2, SMOC1, PENK, LY6G5B, ZNF589, TTBK1, SETD2, VPS9D1, ASTN2, RPL23, LOXL3, FARP2, EFEMP1, EXOSC5, LRRK2, CNBD2, ASCL2, TBX18, SPINK8, RPL6, SIN3A, MIER3, ZNF518B, QSOX2, TREH, CCDC12, ADAMTS2, ADAMTS17, BBS9, MAST2, CDK4, DOT1L, TAF5, CCS, MOXD1, GTF2B, TOE1, SUMF2, DNAJC18, SMPD2, ST3GAL4, CSHL1, PTCRA, RRP15, KCNAB3, OR8H3, SMOX, ESYT2, NUTM2F, ANP32B, SPCS1, SCGN, CALCOCO2, ACY3, SARNP, CRADD, MAP3K11, PSMB3, H3C13, SMIM29, KCNJ2, C12orf76, CATSPERB, ADAMTSL3, KALRN, IMP3, INPPL1, TNS2, GLYATL2, ALDH3B2, PPP2R5D, PDZD7, FAF1, CHMP7, LPAR6, SUPT3H, H1-2, DNAH1, CGNL1, RTKN, NOPCHAP1, R3HCC1, H4C13, LOXL1, FIBIN, PYGM, TLDC2, NCOA1, CDKN2C, SLC7A6, DNAH2, SNF8, PTGR1, CDKN1B, CCDC25, CAPZA1, POLR2A, GNAT1, SLC35G6, H4C2, FAM53B, MED28, C17orf67, H4C3, UPK3A, H2AC7, TFAM, HLA-DQA1, SEMA4F, M6PR, STK25, TEAD3, CD79B, PDPN, NEU3, CNPY2, DYM, MRPS17, ALAS1, LY6G6F, TMA7, BACC1, RTP2, PRKCA, NRBP1, C20orf173, SNRPC, RRP36, UGT1A5, PDCL2, PHOSPHO1, CHEK1, NUCKS1, VEPH1, KRTCAP3, CTSA, SLC2A4RG, ANKS1A, SUSD1, CPD, PATE1, ACYP1, GPC5, ISY1, CHCHD2, NELFA, WNT3, LPXN, SIL1, ABT1, SDHB, OR9Q2, H1-3, OAS3, CTBP2, TMEM129, STARD5, DCAF16, TRPV4, FOLR2, ZMIZ1, LCAT, CD63, OR2K2, STOX1, TIGD1, WDR54, NKAPL, RBBP8, SEMA7A, ARHGEF12, NR2C2, CDK14, B4GALT1, H4C4, CATSPER1, NAB1, WWOX, NKX2-1, HAGH, IKZF4, GRK5, DDX25, AXIN2, M1AP, FADS3, C20orf144, GNA12, SPAST, TWF2, ZFAND2B, FGF11, CRIP3, BARX1, CCT6A, PPP1CC, EXOSC9, CHRND, TMEM190, SAMD3, NCF2, CHORDC1, NT5C2, CEP63, ABCC2, MLH3, MIP, POU2F3, UBE4B, UGT1A3, ABCB6, MED13, PCDHB15, H3C1, OR2B2, ENTPD4, CPEB2, MAPKAPK3, PTPMT1, SELENOP, SPINK2, CDKN2D, GCA, GP9, TPD52L3, ZKSCAN8, XPO1, FGF2, TNFRSF6B, GH1, AOPEP, MUC19, FOLR1, NRG4, CYB561D2, EXOSC6, RETREG2, PATZ1, SPRYD3, SLC25A16, TRAPPC2L, HMGN2, DMAC2, H1-1, CNOT9, C2orf42, CACNA2D2, ADAMTS3, TSPAN31, SLC8A3, ANKRD39, CNBP, CLTC, CFAP65, DMRTA2, KBTBD4, R3HDM1, H4C7, AMHR2, MRPS31, MACROD1, TCF7L2, PSMB4, OR10W1, METTL1, PSMB10, DQX1, PIP4K2B, PPL, NGEF, SLC38A9, NEK4, FOXO1, PAIP2B, AP4E1, SPRY2, ZNF696, EHD2, GLYR1, OR5V1, PBLD, MAP3K1, SAMHD1, RNF169, PLIN1, NOG, GIP, TRIM40, TSEN15, DOK1, PTPRG, R3HCC1L, ATF7-NPFF, PRKG2, MTF1, TBX21, ZSCAN16, RBM5, ERCC6L2, RBM15B, PTGES3, RIBC2, IMPG1, STRBP, SDIM1, H2AC21, ARMC9, KLHL5, FERMT3, ZNF638, NOCT, TIMELESS, CHCHD7, SETD9, KPNB1, NABP2, ARHGEF3, INAFM2, FUBP3, PLA2G15, SLIT1, TRIP11, CCDC88A, TRPC4AP, POLR3E, UBN1, UQCC5, YIPF2, POC1A, DUSP16, RYBP, GMDS, CUL1, OR5T3, HEXIM1, PPM1B, ZNF318, UGT1A10, HVCN1, STIMATE, IL17RC, FAM53A, PYM1, CXXC5, CYP2R1, OR5B17, NCAPG, RAD9A, ANKRD9, GATAD1, EME2, TACC3, FEN1, TRIM51, ZFP41, GPBP1L1, STT3A, ZNF879, ZNF605, DENND4A, GZMK, CCDC63, DDX4, BMP6, HECTD4, DDX27, UHRF2, PCDHB16, PLCB2, TMED7, NECAB3, HSPA2, BBS7, RAD18, MEGF9, PUM1, MAPK8IP3, TRAPPC1, NAA38, DCTN1, AMZ1, STAT1, TLR9, IQCF3, PSMC5, ELF2, MYO9B, HHIP, PCNX3, DCPS, RBM48, PRRC2A, PLEKHA1
